Paper: PMC6328607 (part 12 of 15)
Gene lists read by software from the paper's tables and supplementary files (Rummagene). Names were converted to human gene symbols, whatever the organism studied; row order is not kept.

Column: 41467_2018_7987_MOESM5_ESM.xlsx-Gene-Sets-Unnamed_707
Caption: (Weighted), and Metric for ranking genes (t Test). Values represent the False Discovery Rate (-log**2**)  Supplementary Data 2
Genes (10): L3MBTL2, PCDH7, RASSF3, OCLN, TRIL, HACD1, TES, MTIF3, JPT1, CHN1

Column: 41467_2018_7987_MOESM5_ESM.xlsx-Gene-Sets-Unnamed_708
Caption: (Weighted), and Metric for ranking genes (t Test). Values represent the False Discovery Rate (-log**2**)  Supplementary Data 2
Genes (10): TET1, PTPN4, P2RY14, MVD, FADS3, HNRNPA1, LRRC17, CCDC14, ODC1, PCNA

Column: 41467_2018_7987_MOESM5_ESM.xlsx-Gene-Sets-Unnamed_709
Caption: (Weighted), and Metric for ranking genes (t Test). Values represent the False Discovery Rate (-log**2**)  Supplementary Data 2
Genes (9): PTPRE, PLPP1, MYADM, CDKN2D, TFAP2C, TPM1, PCOLCE2, HNRNPA3, RSRP1

Column: 41467_2018_7987_MOESM5_ESM.xlsx-Gene-Sets-Unnamed_710
Caption: (Weighted), and Metric for ranking genes (t Test). Values represent the False Discovery Rate (-log**2**)  Supplementary Data 2
Genes (9): PCSK6, PTPRK, TFF1, SLC27A1, MYBL1, STK39, ACTA1, OFD1, TCEAL9

Column: 41467_2018_7987_MOESM5_ESM.xlsx-Gene-Sets-Unnamed_711
Caption: (Weighted), and Metric for ranking genes (t Test). Values represent the False Discovery Rate (-log**2**)  Supplementary Data 2
Genes (9): OGN, MYBL2, FEZ2, TGM2, CDK16, POP1, HNRNPAB, PTPRS, NDRG4

Column: 41467_2018_7987_MOESM5_ESM.xlsx-Gene-Sets-Unnamed_712
Caption: (Weighted), and Metric for ranking genes (t Test). Values represent the False Discovery Rate (-log**2**)  Supplementary Data 2
Genes (10): MYCL, HNRNPD, CAVIN1, TGM4, OLFM3, P4HB, CDK18, PWWP3B, FANCM, STARD10

Column: 41467_2018_7987_MOESM5_ESM.xlsx-Gene-Sets-Unnamed_713
Caption: (Weighted), and Metric for ranking genes (t Test). Values represent the False Discovery Rate (-log**2**)  Supplementary Data 2
Genes (10): THAP9, EPHX1, HNRNPH1, CYP4V2, PDE5A, SHMT2, MAP6, OMD, PXN, MYL9

Column: 41467_2018_7987_MOESM5_ESM.xlsx-Gene-Sets-Unnamed_714
Caption: (Weighted), and Metric for ranking genes (t Test). Values represent the False Discovery Rate (-log**2**)  Supplementary Data 2
Genes (10): PDGFRL, DBR1, HNRNPLL, CCDC152, THBS3, OSBPL3, MYO1C, CKLF, QSER1, VMP1

Column: 41467_2018_7987_MOESM5_ESM.xlsx-Gene-Sets-Unnamed_715
Caption: (Weighted), and Metric for ranking genes (t Test). Values represent the False Discovery Rate (-log**2**)  Supplementary Data 2
Genes (9): TIMP1, HNRNPM, OTUD1, XDH, SYTL4, RAB26, MYOCD, ABHD17C, PDK2

Column: 41467_2018_7987_MOESM5_ESM.xlsx-Gene-Sets-Unnamed_716
Caption: (Weighted), and Metric for ranking genes (t Test). Values represent the False Discovery Rate (-log**2**)  Supplementary Data 2
Genes (10): MYPN, PRRX2, ID3, HNRNPU, RAB32, SC5D, PDLIM2, TM4SF1, DLC1, OXCT1

Column: 41467_2018_7987_MOESM5_ESM.xlsx-Gene-Sets-Unnamed_717
Caption: (Weighted), and Metric for ranking genes (t Test). Values represent the False Discovery Rate (-log**2**)  Supplementary Data 2
Genes (9): SPTY2D1, HOMER1, P2RY6, ANXA5, JMJD4, TMEFF1, UBE2QL1, RAB36, PDLIM7

Column: 41467_2018_7987_MOESM5_ESM.xlsx-Gene-Sets-Unnamed_718
Caption: (Weighted), and Metric for ranking genes (t Test). Values represent the False Discovery Rate (-log**2**)  Supplementary Data 2
Genes (10): NADSYN1, HOXA1, CTSF, NUDC, RAB7B, TNFSF11, PDXK, TTLL4, TMEFF2, P4HA2

Column: 41467_2018_7987_MOESM5_ESM.xlsx-Gene-Sets-Unnamed_719
Caption: (Weighted), and Metric for ranking genes (t Test). Values represent the False Discovery Rate (-log**2**)  Supplementary Data 2
Genes (10): HPRT1, TM4SF1, TMEM132A, RABGGTA, CBX6, RECQL4, NALCN, TSPAN13, PAK1, PEAR1

Column: 41467_2018_7987_MOESM5_ESM.xlsx-Gene-Sets-Unnamed_720
Caption: (Weighted), and Metric for ranking genes (t Test). Values represent the False Discovery Rate (-log**2**)  Supplementary Data 2
Genes (10): AGFG1, RAC2, ORMDL2, IL18, TMEM154, NAP1L5, HTRA3, PAK3, STIP1, PEG10

Column: 41467_2018_7987_MOESM5_ESM.xlsx-Gene-Sets-Unnamed_721
Caption: (Weighted), and Metric for ranking genes (t Test). Values represent the False Discovery Rate (-log**2**)  Supplementary Data 2
Genes (10): PCDHB11, PHETA2, TMEM164, PAK6, AGFG2, IMPA2, FNDC4, RAET1E, NARS2, PELO

Column: 41467_2018_7987_MOESM5_ESM.xlsx-Gene-Sets-Unnamed_722
Caption: (Weighted), and Metric for ranking genes (t Test). Values represent the False Discovery Rate (-log**2**)  Supplementary Data 2
Genes (10): RAMP1, SYNE1, PENK, NASP, PARP12, TIMM50, TMEM45A, HS3ST3B1, TAFA5, CHAC1

Column: 41467_2018_7987_MOESM5_ESM.xlsx-Gene-Sets-Unnamed_723
Caption: (Weighted), and Metric for ranking genes (t Test). Values represent the False Discovery Rate (-log**2**)  Supplementary Data 2
Genes (10): NOC2L, CDK14, TMEM47, TRIQK, NAA40, LIN54, RAP1A, PARP16, ALDH1B1, HS6ST2

Column: 41467_2018_7987_MOESM5_ESM.xlsx-Gene-Sets-Unnamed_724
Caption: (Weighted), and Metric for ranking genes (t Test). Values represent the False Discovery Rate (-log**2**)  Supplementary Data 2
Genes (9): RCAN2, NAMPT, NAV1, RAD9A, GET1, RAPGEF3, PCYOX1, HSD3B1, PGAP1

Column: 41467_2018_7987_MOESM5_ESM.xlsx-Gene-Sets-Unnamed_725
Caption: (Weighted), and Metric for ranking genes (t Test). Values represent the False Discovery Rate (-log**2**)  Supplementary Data 2
Genes (10): PDGFA, SLC45A3, NAV3, TNC, RAPGEFL1, ORC2, XRCC3, HSDL2, PGP, ATOSA

Column: 41467_2018_7987_MOESM5_ESM.xlsx-Gene-Sets-Unnamed_726
Caption: (Weighted), and Metric for ranking genes (t Test). Values represent the False Discovery Rate (-log**2**)  Supplementary Data 2
Genes (10): HSP90AA1, PCBP2, TAGLN2, PHF19, RAPH1, TNFAIP3, UFSP1, PBX3, NBEAL1, MAF

Column: 41467_2018_7987_MOESM5_ESM.xlsx-Gene-Sets-Unnamed_727
Caption: (Weighted), and Metric for ranking genes (t Test). Values represent the False Discovery Rate (-log**2**)  Supplementary Data 2
Genes (9): HSP90B1, NAB1, RARG, PKNOX2, PCBP4, PMEPA1, NRN1, PHGDH, TNFAIP8

Column: 41467_2018_7987_MOESM5_ESM.xlsx-Gene-Sets-Unnamed_728
Caption: (Weighted), and Metric for ranking genes (t Test). Values represent the False Discovery Rate (-log**2**)  Supplementary Data 2
Genes (8): PHLDA1, TNFSF10, TCF7, FDPS, RASEF, ITGA4, HSPA14, PCK1

Column: 41467_2018_7987_MOESM5_ESM.xlsx-Gene-Sets-Unnamed_729
Caption: (Weighted), and Metric for ranking genes (t Test). Values represent the False Discovery Rate (-log**2**)  Supplementary Data 2
Genes (10): KLHL36, TNIK, PCNA, NCAPD2, AKR1B1, PHLDB2, ARLN, RASSF5, HSPA4, SCML2

Column: 41467_2018_7987_MOESM5_ESM.xlsx-Gene-Sets-Unnamed_730
Caption: (Weighted), and Metric for ranking genes (t Test). Values represent the False Discovery Rate (-log**2**)  Supplementary Data 2
Genes (10): RASSF6, TNIP3, PPP2CB, PCOLCE, HSPA5, ABCD2, PHTF1, NCAPG, RNASEH2B, CHLSN

Column: 41467_2018_7987_MOESM5_ESM.xlsx-Gene-Sets-Unnamed_731
Caption: (Weighted), and Metric for ranking genes (t Test). Values represent the False Discovery Rate (-log**2**)  Supplementary Data 2
Genes (9): NCAPG2, HSPA8, TNNT2, RUVBL2, RBBP8, PHYHIPL, NSMCE4A, IRS1, ABCC4

Column: 41467_2018_7987_MOESM5_ESM.xlsx-Gene-Sets-Unnamed_732
Caption: (Weighted), and Metric for ranking genes (t Test). Values represent the False Discovery Rate (-log**2**)  Supplementary Data 2
Genes (10): PIAS2, PFKFB1, FRZB, RBM11, NOP16, CACNA1H, TNS1, KLF9, NCAPH, PDE6C

Column: 41467_2018_7987_MOESM5_ESM.xlsx-Gene-Sets-Unnamed_733
Caption: (Weighted), and Metric for ranking genes (t Test). Values represent the False Discovery Rate (-log**2**)  Supplementary Data 2
Genes (10): RBM3, TNS3, PIF1, PDE7A, RRAS2, TMEM100, TUBG1, NDC80, PEAK1, TMEM208

Column: 41467_2018_7987_MOESM5_ESM.xlsx-Gene-Sets-Unnamed_734
Caption: (Weighted), and Metric for ranking genes (t Test). Values represent the False Discovery Rate (-log**2**)  Supplementary Data 2
Genes (10): PDGFB, FOXP2, BTBD3, PIK3C2B, LMLN, ITGA11, HSPD1, ESRP1, NDE1, TOM1L2

Column: 41467_2018_7987_MOESM5_ESM.xlsx-Gene-Sets-Unnamed_735
Caption: (Weighted), and Metric for ranking genes (t Test). Values represent the False Discovery Rate (-log**2**)  Supplementary Data 2
Genes (10): NOP56, DVL3, HSPE1, TSPAN18, PIN1, RPL18A, NDP, ESRP2, PDGFC, TPCN2

Column: 41467_2018_7987_MOESM5_ESM.xlsx-Gene-Sets-Unnamed_736
Caption: (Weighted), and Metric for ranking genes (t Test). Values represent the False Discovery Rate (-log**2**)  Supplementary Data 2
Genes (10): TRIM59, PDZD2, TPM1, NDRG1, NPC2, PKMYT1, RBFOX2, PDLIM2, CALCOCO1, HTRA2

Column: 41467_2018_7987_MOESM5_ESM.xlsx-Gene-Sets-Unnamed_737
Caption: (Weighted), and Metric for ranking genes (t Test). Values represent the False Discovery Rate (-log**2**)  Supplementary Data 2
Genes (9): KLF8, CDV3, REPIN1, PDLIM4, PKP4, HYI, NEGR1, TPPP, GBP4

Column: 41467_2018_7987_MOESM5_ESM.xlsx-Gene-Sets-Unnamed_738
Caption: (Weighted), and Metric for ranking genes (t Test). Values represent the False Discovery Rate (-log**2**)  Supplementary Data 2
Genes (9): PLAG1, RUMY1, HYLS1, PDZK1IP1, PTGR1, NEIL3, RFC5, PSIP1, PLA2G4A

Column: 41467_2018_7987_MOESM5_ESM.xlsx-Gene-Sets-Unnamed_739
Caption: (Weighted), and Metric for ranking genes (t Test). Values represent the False Discovery Rate (-log**2**)  Supplementary Data 2
Genes (10): TRAF3IP3, HYOU1, RGS12, LYNX1, OSR2, NEK2, TPST2, ECI2, PLAC8, POLR1B

Column: 41467_2018_7987_MOESM5_ESM.xlsx-Gene-Sets-Unnamed_740
Caption: (Weighted), and Metric for ranking genes (t Test). Values represent the False Discovery Rate (-log**2**)  Supplementary Data 2
Genes (10): SSRP1, ITGA8, RGS16, PLCB4, ICMT, PPP1R12B, PEG3, NEURL1, L3MBTL2, TRIB1

Column: 41467_2018_7987_MOESM5_ESM.xlsx-Gene-Sets-Unnamed_741
Caption: (Weighted), and Metric for ranking genes (t Test). Values represent the False Discovery Rate (-log**2**)  Supplementary Data 2
Genes (10): GLTP, HDLBP, PLEC, CYP2D6, TRIM22, FADS3, RHOBTB2, MRPL58, PER1, NF2

Column: 41467_2018_7987_MOESM5_ESM.xlsx-Gene-Sets-Unnamed_742
Caption: (Weighted), and Metric for ranking genes (t Test). Values represent the False Discovery Rate (-log**2**)  Supplementary Data 2
Genes (10): IDH2, NFE2L3, SDC3, THRB, DDX18, PGLYRP1, TRIM34, RHOD, PLEKHG2, CDKN2D

Column: 41467_2018_7987_MOESM5_ESM.xlsx-Gene-Sets-Unnamed_743
Caption: (Weighted), and Metric for ranking genes (t Test). Values represent the False Discovery Rate (-log**2**)  Supplementary Data 2
Genes (10): NFYB, TRIM36, RHOF, ACER3, PLK1, APPL2, PRPF31, IDH3A, ACTA1, IGF2BP2

Column: 41467_2018_7987_MOESM5_ESM.xlsx-Gene-Sets-Unnamed_744
Caption: (Weighted), and Metric for ranking genes (t Test). Values represent the False Discovery Rate (-log**2**)  Supplementary Data 2
Genes (10): POP1, TRIM5, NUDT19, GGCX, SPON1, PLK4, IER2, NHSL1, PHF14, RIF1

Column: 41467_2018_7987_MOESM5_ESM.xlsx-Gene-Sets-Unnamed_745
Caption: (Weighted), and Metric for ranking genes (t Test). Values represent the False Discovery Rate (-log**2**)  Supplementary Data 2
Genes (10): SEMA4G, FANCM, PHF8, DPH2, TRIM6, RILPL1, ESD, IER3, NIN, PLOD2

Column: 41467_2018_7987_MOESM5_ESM.xlsx-Gene-Sets-Unnamed_746
Caption: (Weighted), and Metric for ranking genes (t Test). Values represent the False Discovery Rate (-log**2**)  Supplementary Data 2
Genes (10): SEMA7A, BPIFA1, MAP6, NKX3-1, IER3IP1, TRIML2, PHGDH, RNASE7, CASP14, ZMIZ1

Column: 41467_2018_7987_MOESM5_ESM.xlsx-Gene-Sets-Unnamed_747
Caption: (Weighted), and Metric for ranking genes (t Test). Values represent the False Discovery Rate (-log**2**)  Supplementary Data 2
Genes (10): IFNGR2, PHIP, PM20D2, SNED1, RNF125, TUBB6, PDGFD, DBR1, TSPAN18, NLK

Column: 41467_2018_7987_MOESM5_ESM.xlsx-Gene-Sets-Unnamed_748
Caption: (Weighted), and Metric for ranking genes (t Test). Values represent the False Discovery Rate (-log**2**)  Supplementary Data 2
Genes (9): PAPLN, PLXND1, RNF144B, PMEPA1, IFRD2, PHLDA3, VEGFC, TSPAN8, NMNAT2

Column: 41467_2018_7987_MOESM5_ESM.xlsx-Gene-Sets-Unnamed_749
Caption: (Weighted), and Metric for ranking genes (t Test). Values represent the False Discovery Rate (-log**2**)  Supplementary Data 2
Genes (10): NOS1AP, ARK2C, GAREM1, IGF2BP2, SC5D, PMP22, LOXL4, PHLDB1, MICALL2, TSPAN9

Column: 41467_2018_7987_MOESM5_ESM.xlsx-Gene-Sets-Unnamed_750
Caption: (Weighted), and Metric for ranking genes (t Test). Values represent the False Discovery Rate (-log**2**)  Supplementary Data 2
Genes (10): TTC23, RNF43, PHLDB2, SPARCL1, IGF2BP3, NIPAL3, JMJD4, PNMA2, POLR3G, QSOX1

Column: 41467_2018_7987_MOESM5_ESM.xlsx-Gene-Sets-Unnamed_751
Caption: (Weighted), and Metric for ranking genes (t Test). Values represent the False Discovery Rate (-log**2**)  Supplementary Data 2
Genes (10): SSC5D, ATM, IGFBP3, TTPAL, RNFT2, NPHP1, PARD3, NUDC, POLA2, PIK3AP1

Column: 41467_2018_7987_MOESM5_ESM.xlsx-Gene-Sets-Unnamed_752
Caption: (Weighted), and Metric for ranking genes (t Test). Values represent the False Discovery Rate (-log**2**)  Supplementary Data 2
Genes (10): TTYH1, POLD1, EFHC1, IKBIP, NR2F1, PIM3, NUP160, RPL5, FREM1, RECQL4

Column: 41467_2018_7987_MOESM5_ESM.xlsx-Gene-Sets-Unnamed_753
Caption: (Weighted), and Metric for ranking genes (t Test). Values represent the False Discovery Rate (-log**2**)  Supplementary Data 2
Genes (10): RASL11B, RPS6KA1, MTMR12, NR3C2, STIP1, ATG7, GFER, POLE2, TTYH2, ILF3

Column: 41467_2018_7987_MOESM5_ESM.xlsx-Gene-Sets-Unnamed_754
Caption: (Weighted), and Metric for ranking genes (t Test). Values represent the False Discovery Rate (-log**2**)  Supplementary Data 2
Genes (9): RPS6KA2, CAPNS2, IMPA2, NBN, CSRP2, PIP4K2A, TUBB2A, NRAP, POLQ

Column: 41467_2018_7987_MOESM5_ESM.xlsx-Gene-Sets-Unnamed_755
Caption: (Weighted), and Metric for ranking genes (t Test). Values represent the False Discovery Rate (-log**2**)  Supplementary Data 2
Genes (10): RPS6KA5, NRCAM, LRRC15, POLR2A, TIMM50, PISD, IMMP1L, H4C9, TUFT1, CISD1

Column: 41467_2018_7987_MOESM5_ESM.xlsx-Gene-Sets-Unnamed_756
Caption: (Weighted), and Metric for ranking genes (t Test). Values represent the False Discovery Rate (-log**2**)  Supplementary Data 2
Genes (10): PKD2, TMX3, PLPP5, NSD1, RPUSD3, AGFG2, PGM5, LPAR1, BPNT2, LIN54

Column: 41467_2018_7987_MOESM5_ESM.xlsx-Gene-Sets-Unnamed_757
Caption: (Weighted), and Metric for ranking genes (t Test). Values represent the False Discovery Rate (-log**2**)  Supplementary Data 2
Genes (10): ING2, PPARA, CSGALNACT2, NT5DC3, RPS11, GET1, PKHD1, UAP1, PYROXD2, RTTN

Column: 41467_2018_7987_MOESM5_ESM.xlsx-Gene-Sets-Unnamed_758
Caption: (Weighted), and Metric for ranking genes (t Test). Values represent the False Discovery Rate (-log**2**)  Supplementary Data 2
Genes (10): LRR1, NT5DC4, PKIA, UBASH3B, HSPA2, SRF, TSKU, ING3, RXRA, TAF7L

Column: 41467_2018_7987_MOESM5_ESM.xlsx-Gene-Sets-Unnamed_759
Caption: (Weighted), and Metric for ranking genes (t Test). Values represent the False Discovery Rate (-log**2**)  Supplementary Data 2
Genes (10): RYBP, UBD, INHBA, NT5E, PKM, MANBAL, PPM1H, SRSF9, ORC2, MXRA8

Column: 41467_2018_7987_MOESM5_ESM.xlsx-Gene-Sets-Unnamed_760
Caption: (Weighted), and Metric for ranking genes (t Test). Values represent the False Discovery Rate (-log**2**)  Supplementary Data 2
Genes (10): UBQLN2, PPP2R2C, INHBC, S100A14, GNG8, NTN4, PGAM1, PKP2, UFSP1, MLXIP

Column: 41467_2018_7987_MOESM5_ESM.xlsx-Gene-Sets-Unnamed_761
Caption: (Weighted), and Metric for ranking genes (t Test). Values represent the False Discovery Rate (-log**2**)  Supplementary Data 2
Genes (10): NRP2, NAB1, GPATCH4, GALNT15, PRAG1, PKP4, UGCG, SAMD12, INTS10, NUAK1

Column: 41467_2018_7987_MOESM5_ESM.xlsx-Gene-Sets-Unnamed_762
Caption: (Weighted), and Metric for ranking genes (t Test). Values represent the False Discovery Rate (-log**2**)  Supplementary Data 2
Genes (9): PRC1, PLA2G5, ATP6AP2, PDE2A, INTS8, SAMD4A, NUDT10, ITGA4, CBX5

Column: 41467_2018_7987_MOESM5_ESM.xlsx-Gene-Sets-Unnamed_763
Caption: (Weighted), and Metric for ranking genes (t Test). Values represent the False Discovery Rate (-log**2**)  Supplementary Data 2
Genes (10): PRDX2, SCML2, URB1, NUDT15, FASTKD4, PLA2G7, IPO11, DSCC1, METTL27, SAMHD1

Column: 41467_2018_7987_MOESM5_ESM.xlsx-Gene-Sets-Unnamed_764
Caption: (Weighted), and Metric for ranking genes (t Test). Values represent the False Discovery Rate (-log**2**)  Supplementary Data 2
Genes (10): PRICKLE1, IPO7, GPSM2, SASH1, CHLSN, PLCB4, SMARCD3, SCIN, USP11, NUF2

Column: 41467_2018_7987_MOESM5_ESM.xlsx-Gene-Sets-Unnamed_765
Caption: (Weighted), and Metric for ranking genes (t Test). Values represent the False Discovery Rate (-log**2**)  Supplementary Data 2
Genes (10): DPYSL2, NUP210, RUVBL2, PRIM2, USP47, MRPS21, PLCE1, SCARA3, PDE1B, IPO9

Column: 41467_2018_7987_MOESM5_ESM.xlsx-Gene-Sets-Unnamed_766
Caption: (Weighted), and Metric for ranking genes (t Test). Values represent the False Discovery Rate (-log**2**)  Supplementary Data 2
Genes (10): SCARB1, CREB3L1, PFKFB1, PLD1, PRKACB, UTRN, MAFB, NUP62, IQGAP3, RALGPS2

Column: 41467_2018_7987_MOESM5_ESM.xlsx-Gene-Sets-Unnamed_767
Caption: (Weighted), and Metric for ranking genes (t Test). Values represent the False Discovery Rate (-log**2**)  Supplementary Data 2
Genes (10): IRF7, RRAS2, PHC2, CD34, CAVIN3, VGLL3, NUSAP1, PLEKHA7, SCD, ITGA4

Column: 41467_2018_7987_MOESM5_ESM.xlsx-Gene-Sets-Unnamed_768
Caption: (Weighted), and Metric for ranking genes (t Test). Values represent the False Discovery Rate (-log**2**)  Supplementary Data 2
Genes (10): CAVIN3, NABP1, EME1, LRRN4CL, PLK2, BTBD3, VPS18, ITGB1BP1, PRKD1, SCEL

Column: 41467_2018_7987_MOESM5_ESM.xlsx-Gene-Sets-Unnamed_769
Caption: (Weighted), and Metric for ranking genes (t Test). Values represent the False Discovery Rate (-log**2**)  Supplementary Data 2
Genes (10): PDE12, CELA1, PLSCR1, SCHIP1, PRMT5, VSNL1, OBSL1, RPL18A, KIAA1755, ITGB2

Column: 41467_2018_7987_MOESM5_ESM.xlsx-Gene-Sets-Unnamed_770
Caption: (Weighted), and Metric for ranking genes (t Test). Values represent the False Discovery Rate (-log**2**)  Supplementary Data 2
Genes (10): PLSCR2, PRR5, PDZD2, SCNN1A, TCEAL9, PROS1, QPCT, ABCA9, ITGB5, FSTL1

Column: 41467_2018_7987_MOESM5_ESM.xlsx-Gene-Sets-Unnamed_771
Caption: (Weighted), and Metric for ranking genes (t Test). Values represent the False Discovery Rate (-log**2**)  Supplementary Data 2
Genes (10): ABLIM3, KLF8, WDFY2, ODC1, PRR11, ITPKB, PLSCR3, PHPT1, SCPEP1, CLIC5

Column: 41467_2018_7987_MOESM5_ESM.xlsx-Gene-Sets-Unnamed_772
Caption: (Weighted), and Metric for ranking genes (t Test). Values represent the False Discovery Rate (-log**2**)  Supplementary Data 2
Genes (9): AVPI1, SDC1, RAMP3, PLTP, RUMY1, IVD, TSHZ3, PRR16, WFDC12

Column: 41467_2018_7987_MOESM5_ESM.xlsx-Gene-Sets-Unnamed_773
Caption: (Weighted), and Metric for ranking genes (t Test). Values represent the False Discovery Rate (-log**2**)  Supplementary Data 2
Genes (10): OGFOD2, MEIOB, JOSD1, WFDC2, POLR1B, EVC, YARS2, PLXNB1, CENPV, SDCCAG8

Column: 41467_2018_7987_MOESM5_ESM.xlsx-Gene-Sets-Unnamed_774
Caption: (Weighted), and Metric for ranking genes (t Test). Values represent the False Discovery Rate (-log**2**)  Supplementary Data 2
Genes (10): SSRP1, WFDC5, PRSS23, PHF5A, AR, PMP22, CAVIN2, ACSS3, OIP5, JPH1

Column: 41467_2018_7987_MOESM5_ESM.xlsx-Gene-Sets-Unnamed_775
Caption: (Weighted), and Metric for ranking genes (t Test). Values represent the False Discovery Rate (-log**2**)  Supplementary Data 2
Genes (10): TMPRSS15, SEC14L2, PNRC2, OLR1, GLTP, DIMT1, WIPF1, LPCAT2, JUN, PKD2

Column: 41467_2018_7987_MOESM5_ESM.xlsx-Gene-Sets-Unnamed_776
Caption: (Weighted), and Metric for ranking genes (t Test). Values represent the False Discovery Rate (-log**2**)  Supplementary Data 2
Genes (10): PLPP2, DDX18, WNT3, GPR88, OPN3, SEMA3C, ANOS1, CHML, PSG1, PLCD3

Column: 41467_2018_7987_MOESM5_ESM.xlsx-Gene-Sets-Unnamed_777
Caption: (Weighted), and Metric for ranking genes (t Test). Values represent the False Discovery Rate (-log**2**)  Supplementary Data 2
Genes (9): WWC1, PPARG, PSG3, OR1E1, TFDP1, TUBA1B, PDK2, PRPF31, SEMA3F

Column: 41467_2018_7987_MOESM5_ESM.xlsx-Gene-Sets-Unnamed_778
Caption: (Weighted), and Metric for ranking genes (t Test). Values represent the False Discovery Rate (-log**2**)  Supplementary Data 2
Genes (10): MED19, PSG4, OR7E24, YPEL2, SEMA4D, NUDT19, KARS1, JAM2, PPARGC1A, CACNB3

Column: 41467_2018_7987_MOESM5_ESM.xlsx-Gene-Sets-Unnamed_779
Caption: (Weighted), and Metric for ranking genes (t Test). Values represent the False Discovery Rate (-log**2**)  Supplementary Data 2
Genes (10): ORC1, SERINC2, YPEL2, WIPI1, DPH2, C2orf69, YPEL5, KBTBD8, PPFIBP1, PSG5

Column: 41467_2018_7987_MOESM5_ESM.xlsx-Gene-Sets-Unnamed_780
Caption: (Weighted), and Metric for ranking genes (t Test). Values represent the False Discovery Rate (-log**2**)  Supplementary Data 2
Genes (10): CASP14, PPL, PSG6, MYRF, YPEL3, KCNK1, SERTAD2, ORC6, ZBED1, NFATC4

Column: 41467_2018_7987_MOESM5_ESM.xlsx-Gene-Sets-Unnamed_781
Caption: (Weighted), and Metric for ranking genes (t Test). Values represent the False Discovery Rate (-log**2**)  Supplementary Data 2
Genes (10): RFC2, CTSH, PDP1, ZBTB10, KCNT2, PDGFD, SESTD1, PSG9, OSBP2, VKORC1

Column: 41467_2018_7987_MOESM5_ESM.xlsx-Gene-Sets-Unnamed_782
Caption: (Weighted), and Metric for ranking genes (t Test). Values represent the False Discovery Rate (-log**2**)  Supplementary Data 2
Genes (10): ZC3H12A, PSIP1, ITGB3, PPP1R11, SNRPA1, VEGFC, SFRP1, KCTD12, OSGIN2, CD302

Column: 41467_2018_7987_MOESM5_ESM.xlsx-Gene-Sets-Unnamed_783
Caption: (Weighted), and Metric for ranking genes (t Test). Values represent the False Discovery Rate (-log**2**)  Supplementary Data 2
Genes (9): LOXL4, KCTD14, SRSF11, ZCCHC24, BMF, HEBP2, PPP1R12A, PA2G4, PSMD9

Column: 41467_2018_7987_MOESM5_ESM.xlsx-Gene-Sets-Unnamed_784
Caption: (Weighted), and Metric for ranking genes (t Test). Values represent the False Discovery Rate (-log**2**)  Supplementary Data 2
Genes (10): SFXN3, POLR3G, PANX2, MYO1D, PPP2R5C, ZDHHC11, PGP, KCTD15, PSRC1, TRIM8

Column: 41467_2018_7987_MOESM5_ESM.xlsx-Gene-Sets-Unnamed_785
Caption: (Weighted), and Metric for ranking genes (t Test). Values represent the False Discovery Rate (-log**2**)  Supplementary Data 2
Genes (10): KCTD5, ATM, ZEB1, WARS1, PTGDR, RRP1B, SH2D3A, PPP3CA, ACTN3, PAPPA

Column: 41467_2018_7987_MOESM5_ESM.xlsx-Gene-Sets-Unnamed_786
Caption: (Weighted), and Metric for ranking genes (t Test). Values represent the False Discovery Rate (-log**2**)  Supplementary Data 2
Genes (10): SH3BP4, NT5C3A, KDM7A, ZEB2, PTGER4, PRDX2, ATP2A2, POGLUT3, PARD3, NUP160

Column: 41467_2018_7987_MOESM5_ESM.xlsx-Gene-Sets-Unnamed_787
Caption: (Weighted), and Metric for ranking genes (t Test). Values represent the False Discovery Rate (-log**2**)  Supplementary Data 2
Genes (10): GFER, ZFAND5, PRELP, CFAP69, PTGS2, KDELR2, PARD6A, SH3D19, MTSS2, ZDHHC21

Column: 41467_2018_7987_MOESM5_ESM.xlsx-Gene-Sets-Unnamed_788
Caption: (Weighted), and Metric for ranking genes (t Test). Values represent the False Discovery Rate (-log**2**)  Supplementary Data 2
Genes (10): KDELR3, PARP16, ZHX2, CNDP2, RTP4, SH3RF2, PRKAB1, PTH2, NBN, CYB561

Column: 41467_2018_7987_MOESM5_ESM.xlsx-Gene-Sets-Unnamed_789
Caption: (Weighted), and Metric for ranking genes (t Test). Values represent the False Discovery Rate (-log**2**)  Supplementary Data 2
Genes (10): PRKCI, H4C9, NOP58, SH3YL1, KHDRBS3, MYLIP, HACD3, PPP1R3C, PARVA, ZMAT1

Column: 41467_2018_7987_MOESM5_ESM.xlsx-Gene-Sets-Unnamed_790
Caption: (Weighted), and Metric for ranking genes (t Test). Values represent the False Discovery Rate (-log**2**)  Supplementary Data 2
Genes (10): CPED1, AGFG2, PROM1, ZMIZ1, PTPN1, FABP4, PUM3, SHC1, PLPP1, PARVB

Column: 41467_2018_7987_MOESM5_ESM.xlsx-Gene-Sets-Unnamed_791
Caption: (Weighted), and Metric for ranking genes (t Test). Values represent the False Discovery Rate (-log**2**)  Supplementary Data 2
Genes (10): NDRG1, PRPS1, SGMS2, PTPN21, SHMT1, PASK, KCNE4, RPS11, PCLAF, ZNF217

Column: 41467_2018_7987_MOESM5_ESM.xlsx-Gene-Sets-Unnamed_792
Caption: (Weighted), and Metric for ranking genes (t Test). Values represent the False Discovery Rate (-log**2**)  Supplementary Data 2
Genes (10): ARLN, SHROOM2, HTRA2, P3H4, ZNF248, GSTA4, PATZ1, SRF, PTPRJ, URB2

Column: 41467_2018_7987_MOESM5_ESM.xlsx-Gene-Sets-Unnamed_793
Caption: (Weighted), and Metric for ranking genes (t Test). Values represent the False Discovery Rate (-log**2**)  Supplementary Data 2
Genes (9): CAVIN1, PBK, ZC3HAV1L, PSAT1, CYP2C18, C2CD2, ZFP36L1, SHROOM3, ZNF608

Column: 41467_2018_7987_MOESM5_ESM.xlsx-Gene-Sets-Unnamed_794
Caption: (Weighted), and Metric for ranking genes (t Test). Values represent the False Discovery Rate (-log**2**)  Supplementary Data 2
Genes (8): SIAH1, SRPX2, PSCA, TP53I3, KAT2B, CD55, SRSF9, ZNF621

Column: 41467_2018_7987_MOESM5_ESM.xlsx-Gene-Sets-Unnamed_795
Caption: (Weighted), and Metric for ranking genes (t Test). Values represent the False Discovery Rate (-log**2**)  Supplementary Data 2
Genes (10): PVR, ZNF703, PTBP2, FLT4, OSBPL5, SIRPB2, DCLK1, PGAM1, PCDH7, PRUNE2

Column: 41467_2018_7987_MOESM5_ESM.xlsx-Gene-Sets-Unnamed_796
Caption: (Weighted), and Metric for ranking genes (t Test). Values represent the False Discovery Rate (-log**2**)  Supplementary Data 2
Genes (8): ZNF750, PTCH1, GPATCH4, NECTIN2, CDHR2, SIX4, METRNL, MX2

Column: 41467_2018_7987_MOESM5_ESM.xlsx-Gene-Sets-Unnamed_797
Caption: (Weighted), and Metric for ranking genes (t Test). Values represent the False Discovery Rate (-log**2**)  Supplementary Data 2
Genes (9): SKP2, PTGFR, RHOBTB1, TTC3, CBX5, PCNA, PWWP2A, SLC43A1, RRP12

Column: 41467_2018_7987_MOESM5_ESM.xlsx-Gene-Sets-Unnamed_798
Caption: (Weighted), and Metric for ranking genes (t Test). Values represent the False Discovery Rate (-log**2**)  Supplementary Data 2
Genes (9): SLC2A13, PCOLCE2, PTH2R, SLC11A2, FASTKD4, MTCL1, PXDN, EBNA1BP2, H6PD

Column: 41467_2018_7987_MOESM5_ESM.xlsx-Gene-Sets-Unnamed_799
Caption: (Weighted), and Metric for ranking genes (t Test). Values represent the False Discovery Rate (-log**2**)  Supplementary Data 2
Genes (9): METTL13, PCSK6, PTPN12, NSUN2, CHN1, GBP7, SLC16A14, OAT, PXMP2

Column: 41467_2018_7987_MOESM5_ESM.xlsx-Gene-Sets-Unnamed_800
Caption: (Weighted), and Metric for ranking genes (t Test). Values represent the False Discovery Rate (-log**2**)  Supplementary Data 2
Genes (8): QSER1, CDK16, PTPN13, TMEM158, GPSM2, SLC16A3, G0S2, PRKCI

Column: 41467_2018_7987_MOESM5_ESM.xlsx-Gene-Sets-Unnamed_801
Caption: (Weighted), and Metric for ranking genes (t Test). Values represent the False Discovery Rate (-log**2**)  Supplementary Data 2
Genes (9): MRPS21, GNB4, TMEM243, C10orf88, QSOX1, DIS3, PTPRA, CDK18, SLC16A4

Column: 41467_2018_7987_MOESM5_ESM.xlsx-Gene-Sets-Unnamed_802
Caption: (Weighted), and Metric for ranking genes (t Test). Values represent the False Discovery Rate (-log**2**)  Supplementary Data 2
Genes (9): RAB23, CTSA, PTPRC, SLC20A2, PDE5A, RALGPS2, SLC16A5, CCDC88A, FBXO32

Column: 41467_2018_7987_MOESM5_ESM.xlsx-Gene-Sets-Unnamed_803
Caption: (Weighted), and Metric for ranking genes (t Test). Values represent the False Discovery Rate (-log**2**)  Supplementary Data 2
Genes (9): PTPRE, CTSF, SLC16A6, CD34, SLC22A23, PDGFRL, HSPBP1, RAB5A, KIAA1217

Column: 41467_2018_7987_MOESM5_ESM.xlsx-Gene-Sets-Unnamed_804
Caption: (Weighted), and Metric for ranking genes (t Test). Values represent the False Discovery Rate (-log**2**)  Supplementary Data 2
Genes (9): SLC16A7, CAVIN3, SLC25A25, PTPRG, HNMT, RABEPK, PDK2, PPARGC1A, G2E3
